Source: Rummagene, which extracts columns of genes from supplementary tables. Genes are given as human symbols even where the study used another organism, and not in the table's order.

Genes (11): CCL2, CCL5, CSF3, CXCL8, GNAS, IL6, MMP3, TNFRSF1A, TNFRSF1B, TNFSF10, VEGFA
Column: pone.0071779.s002.docx-0-Biomarker; pone.0071779.s001.docx-0-Biomarker
Caption: maximum two point LOD score obtained for each biomarker per chromosome is presented in **Table S2**  Displayed are the maximum two-point LOD score at theta equal zero (MaxLOD) for each biomarker by chromosome, with the name of the probe (RS number), the centimorgan (cM) position of the probe, and the gene annotation for the SNP (or the closest gene for intergenic SNPs). (DOCX)  Click here for additional data file

Genes (6): CCL2, CCL5, CSF3, GNAS, MMP3, TNFSF10
Column: pone.0071779.nxml--Biomarker
Caption: for four of the 18 CVD biomarkers: paraoxonase, RANTES, MMP3, and GCSF (Figure 2a–d, **Table 4**)  Chromosomal locations for highest multipoint LOD scoresParaoxonaseRANTESMMP3GCSFGSPTRAILhsCRPMCP1D-dimerAdiponectin

Paper: PMC3732259
